Gene lists read by software from the paper's tables and supplementary files (Rummagene). Names were converted to human gene symbols, whatever the organism studied; row order is not kept.

Genes (13): APC ARID1B ATR FANCA KDM6A NF1 PMS2 POLE PPP2R1A SETD2 SMO TGFBR2 TP53
Column: jmg-2023-109235.nxml-Table_1-Gene_name

Paper: PMC10850717
